Paper: PMC12172306
Gene lists read by software from the paper's tables and supplementary files (Rummagene). Names were converted to human gene symbols, whatever the organism studied; row order is not kept.

Column: mmc5.xls-Sheet1-Unnamed_2
Genes (8): ACSL4, ANO6, CDCA3, CDKN2A, EGFR, HMOX1, TIMM9, VDAC2
